Paper: PMC10568672
Source: Rummagene, which extracts columns of genes from supplementary tables. Genes are given as human symbols even where the study used another organism, and not in the table's order.

Column: JCMM-27-3202-s001.docx-0-gene
Caption: expression in each cluster of cells further validated the classification's reliability (Figure S2B, Table **S1**)  Table S2  Click here for additional data file
Genes (18): CD24, CD3E, SLC22A8, AQP2, DEFB1, CD2, MS4A1, COL3A1, CD3D, LYZ, DCXR, PECAM1, KRT8, CD79A, EPCAM, CD79B, SLC22A7, KRT18
